Paper: PMC8806071
Gene lists read by software from the paper's tables and supplementary files (Rummagene). Names were converted to human gene symbols, whatever the organism studied; row order is not kept.

Column: pmed.1003679.s023.xlsx-Sheet1-Unnamed_6
Caption: identified, one with positive genetic association and the other with negative association (S5 Fig; **S17 Table**)  Cluster classification and probabilities for each SNP in obesity instruments, with Mendelian randomisation effect estimates on female reproductive conditions.(XLSX)  Click here for additional data file
Genes (510): ABCA1, ABHD15, ABHD5, ABLIM3, ABR, ACVR1C, ACVR2A, ADAMTS7, ADAMTS8, ADARB1, ADCY5, ADCY9, ADGRL2, ADK, AFF3, AGBL4, AK5, ALKAL2, ALPK1, ANAPC4, ANKFN1, ANKRD50, ANKS1B, ANO3, ANXA5, AP3D1, APOC1, ARHGAP15, ARHGEF15, ARID2, ARID4A, ARID5B, ARL15, ARMC2, ARMH4, ARPP21, ASCL4, ASTN2, ATAD1, AUH, AUTS2, AVL9, AXIN1, BACE2, BAD, BAIAP2, BARHL2, BBX, BCDIN3D, BCKDHB, BCL11A, BCL2, BCL2L11, BDNF, BHLHE41, BICC1, BICD2, BLID, BMAL1, BMAL2, BMP2, BMPR1B, BNIP3L, BPTF, BRINP3, C12orf42, C19orf47, C1QTNF3, C5orf47, C7orf25, C8orf34, CABLES1, CACNA1D, CADM1, CADM2, CADPS, CALCRL, CALML6, CALN1, CAMKK2, CAPRIN2, CCDC12, CCDC146, CCDC171, CCDC71L, CCDC92, CCK, CCND1, CCNE1, CCNL1, CD79B, CD83, CDCA2, CDH7, CDH9, CDK11B, CDKAL1, CEBPA, CELF1, CEMIP, CENPC, CEP43, CIITA, CITED2, CLVS1, CMIP, CNTLN, COBLL1, COL15A1, COL18A1, COL4A1, COL6A2, COL8A1, CPAMD8, CPEB4, CPNE4, CPS1, CRADD, CREB1, CREB3L3, CRTAC1, CSK, CTBP2, CXXC5, CYBRD1, CYTL1, DCST2, DDC, DGKQ, DGLUCY, DHFR2, DHX36, DLG1, DMXL2, DNAJA3, DNAJC27, DNM1, DNMT1, DNMT3A, DOC2A, DOT1L, DPYD, DSTYK, DUSP6, DYM, E2F3, EBF2, EDEM3, EHBP1, ELMO1, ELOVL3, EMILIN2, EN1, EPB41L4B, EPC1, ERBB3, ERBB4, ESR1, ETAA1, ETV5, EYA1, EYA2, EYA4, FABP2, FAM13A, FANCL, FBXL17, FFAR4, FGF1, FGF9, FGFR1, FHIT, FIGN, FKBP1A, FLT1, FLT3, FN1, FNDC3B, FOXO3, FSTL5, FTO, GADD45G, GIMAP4, GIN1, GIPR, GLS, GLYR1, GNG2, GNGT1, GNPDA2, GORAB, GP2, GPN3, GPR61, GPRC5B, GPSM1, GRID1, HACE1, HACL1, HHIP, HIVEP1, HIVEP2, HMBS, HMGB1, HMGXB4, HNF4G, HNRNPR, HOMEZ, HOXA13, HOXC6, HRH4, HS6ST3, HSD17B12, HSPA4, HTR1A, HTT, IFT57, IGF2BP1, IGF2BP2, INKA2, INSR, IPO9, IPPK, IQCN, IRS1, IRS2, IRX1, ITGA9, ITGB8, JADE2, JAKMIP3, JAZF1, KCNA4, KCNB2, KCND3, KCNH2, KCNJ12, KCNJ2, KCNT2, KCTD15, KIF5B, KIT, KLF13, KLF14, KLF16, KLF6, KNL1, KNTC1, L3MBTL3, LAMA4, LAMB1, LCORL, LEPROT, LGR4, LHCGR, LINGO1, LINGO2, LITAF, LLPH, LMX1A, LONRF1, LPAR1, LRFN2, LRMDA, LRRC53, LY86, LYPLAL1, MACF1, MAD2L1BP, MAFB, MAML3, MAN1A1, MAP2K5, MAP2K6, MAP3K3, MAPKBP1, MAPT, MAST3, MAST4, MC4R, MCHR2, MCTP2, MEF2D, MEIS1, METAP1D, METTL4, MEX3A, MFAP3, MLLT10, MLXIPL, MMP16, MNS1, MPDZ, MRAS, MSL2, MTHFR, MTIF3, MYO19, MYO9B, NECTIN2, NEGR1, NEK4, NEK6, NFAT5, NFATC3, NFIX, NISCH, NKX2-4, NKX2-6, NLGN1, NPAS3, NPPC, NPR3, NPY, NR2F1, NRP1, NRXN1, NRXN3, NTNG1, NUP88, NYAP2, OLA1, OLFM4, OSMR, P2RX4, PABPC4, PALM2AKAP2, PARD3B, PATJ, PBX1, PCDH17, PCDH9, PCSK1, PCSK2, PDE3A, PDE5A, PDS5B, PDZRN4, PEMT, PEPD, PGC, PGPEP1, PHACTR1, PIGC, PIK3C3, PLEKHA5, PLPP1, PLXND1, PMFBP1, PNPLA2, POC5, POM121C, POU3F2, POU3F3, POU5F1B, PPP1CB, PPP1R3A, PPP2R1B, PPP2R5A, PRDM16, PRIM1, PRKD1, PRKG1, PRKN, PRMT6, PROX1, PRR5L, PRUNE1, PSMD12, PTBP2, PTPDC1, PURG, RABGAP1L, RAMP2, RANBP17, RAPGEF6, RASA2, RBL2, RBMS1, RBPJ, RCAN2, REEP3, RELN, RETREG3, RFLNA, RFX7, RIC8B, RIT2, RMC1, RNF103-CHMP3, RNF185, ROBO1, RORA, RPL17-C18orf32, RPS24, RPS6KA5, RPTOR, RRAS2, RREB1, RSBN1L, RSPO3, RTN4, SAT2, SCARB1, SCGB1A1, SCYL1, SDCCAG8, SDK2, SEC16B, SEMA3D, SENP7, SGO1, SH2B1, SHTN1, SIPA1, SLC12A2, SLC14A2, SLC16A7, SLC22A3, SLC2A2, SLC35F5, SLC37A4, SLC38A9, SLC39A8, SLIT2, SLITRK6, SMCO4, SMIM2, SMYD4, SNX10, SNX19, SOX5, SPATA19, SPHKAP, SPPL2C, SPRY4, SPSB1, SQOR, SRSF1, SSBP2, SSBP3, SSC5D, STAG1, STXBP6, SUGP1, SYT13, TAOK1, TBC1D13, TBC1D21, TCEA2, TCF15, TCF4, TCF7L2, TET2, TFAP2B, THADA, TLK2, TLR4, TMEM100, TMEM160, TMEM165, TMEM175, TMEM18, TMEM219, TNFAIP8, TNRC6A, TNRC6B, TOP1, TOPAZ1, TRAF3, TRIB1, TRIB2, TRIM66, TRIP12, TRPS1, TSC22D2, TSEN2, TSHZ2, TTLL4, UBALD2, UBASH3B, UBE2E3, UBE2I, UNC79, USP3, UTP4, VEGFA, VEGFB, WARS2, WDR11, WNK1, WNT2, WSCD2, WWP2, YEATS4, YTHDF3, ZBED3, ZBED5, ZBTB35, ZBTB7A, ZBTB7C, ZCCHC10, ZCCHC7, ZFAT, ZFP64, ZNF354C, ZNF462, ZNF568, ZNHIT3, ZNRF3
